Source: Rummagene, which extracts columns of genes from supplementary tables. Genes are given as human symbols even where the study used another organism, and not in the table's order.

Genes (9): MST1R GPC3 RFX3 MED12 ERBB2 ARID1A LRP1B PTEN SYNE1
Column: ijms-20-01842.nxml--Novel_Mutations

Paper: PMC6515388
